Paper: PMC9886283 (part 137 of 238)
Gene lists read by software from the paper's tables and supplementary files (Rummagene). Names were converted to human gene symbols, whatever the organism studied; row order is not kept.

Column: Table1.XLSX-target_module_dn_symbol-Unnamed_93
Caption: Click here for additional data file
Genes (2406): A2M A4GALT AARS1 AATF ABCC8 ABCF1 ABCG4 ABHD5 ACACA ACADL ACADVL ACAT1 ACAT2 ACBD4 ACD ACE ACLY ACO1 ACOT11 ACOT9 ACP1 ACSL5 ACTB ACTG2 ACTN3 ACTR10 ACTR8 ACVR1B ACYP1 ADAM11 ADAM12 ADAM17 ADAM9 ADAMTS1 ADAMTS3 ADAMTS6 ADAMTSL2 ADAP1 ADAP2 ADCY1 ADD1 ADD2 ADH1A ADH1C ADH5 ADI1 ADISSP ADM ADORA1 ADORA3 ADRB2 ADSL AEN AFG3L2 AGAP1 AGFG1 AGFG2 AGO1 AGPAT1 AGPAT2 AGPAT4 AHDC1 AIMP1 AIP AIRIM AK1 AK2 AKAP17A AKAP5 AKAP6 AKAP9 AKIRIN1 AKR1A1 AKR7A2 AKT1 ALAS1 ALDH1B1 ALDH4A1 ALDH6A1 ALDH9A1 ALDOA ALG3 ALG5 ALG6 ALKBH4 ALOX5AP ALOXE3 AMD1 AMDHD2 AMIGO2 AMMECR1 AMOTL2 AMT ANAPC1 ANAPC5 ANGEL2 ANGPTL2 ANGPTL7 ANKRD26 ANKRD46 ANO3 ANP32B ANP32E ANXA11 ANXA3 ANXA5 ANXA6 ANXA7 ANXA9 AP1S2 AP2S1 AP4E1 AP5Z1 APBA2 APEX1 API5 APOC1 APOL1 APOL3 APP APPBP2 APPL1 APRT AQP7 ARAF ARF4 ARFGAP3 ARFIP1 ARG2 ARHGAP12 ARHGAP19 ARHGAP22 ARHGAP25 ARHGDIA ARHGEF10 ARHGEF10L ARHGEF26 ARID1A ARID3B ARID4B ARL1 ARL4C ARL6IP1 ARL6IP5 ARMCX4 ARMH3 ARNT2 ARPC2 ARPC5 ARPC5L ARPP19 ARPP21 ART4 ASB9 ASCC2 ASCC3 ASCL1 ASF1B ASH2L ASIC3 ASL ASPSCR1 ASS1 ATF4 ATF5 ATF6 ATG5 ATMIN ATOX1 ATP10D ATP11A ATP11B ATP13A2 ATP1B1 ATP1B3 ATP2A3 ATP5F1D ATP5IF1 ATP5MC1 ATP5MC2 ATP5ME ATP6AP1 ATP6AP2 ATP6V0A2 ATP6V0B ATP6V1E1 ATP6V1G1 ATP9A AVPR1A B2M B3GNT2 B3GNT4 B4GALT1 BABAM1 BACH1 BAG3 BANF1 BARD1 BASP1 BATF3 BAZ1A BBIP1 BBOX1 BBS9 BBX BCL2L1 BCL2L11 BCL7A BCORL1 BCS1L BDH1 BECN1 BGN BHLHE41 BHMT2 BID BIN1 BIN2 BIRC5 BLCAP BLMH BLVRA BNIP3 BORA BPTF BRAP BRD3 BRD9 BRINP2 BRIP1 BRPF1 BRWD1 BTAF1 BTF3 BUB1B BUD23 C11orf21 C11orf24 C11orf68 C1D C1GALT1 C1GALT1C1 C1QBP C1orf35 C2CD3 C2CD5 C2orf72 C5orf22 C8orf33 CA2 CA4 CA5B CAB39L CACFD1 CACNA1C CACNA1D CACNB1 CACNG2 CAD CADPS2 CALHM2 CALML4 CALU CAMSAP2 CAP1 CAPNS1 CAPZA2 CARD14 CARF CARTPT CASP1 CASP10 CASP5 CASP7 CASQ1 CAST CAT CAVIN1 CBFA2T2 CBFA2T3 CBFB CBL CBLB CBR1 CBR4 CBX3 CC2D1A CCDC121 CCDC134 CCDC186 CCDC85B CCDC86 CCDC90B CCL11 CCL19 CCL4 CCL5 CCN2 CCN4 CCNA2 CCNB1 CCNB2 CCND3 CCNE1 CCNI CCT4 CCT5 CCT7 CD151 CD164 CD28 CD300C CD320 CD3E CD40 CD74 CD79B CDC123 CDC20 CDC25A CDC25B CDC25C CDC42EP1 CDC45 CDC6 CDCA3 CDCA4 CDCA8 CDH13 CDH19 CDH2 CDH6 CDH8 CDH9 CDHR1 CDIP1 CDK14 CDK2 CDK3 CDK4 CDK7 CDK8 CDKL1 CDKL2 CDKN2B CDKN3 CDS1 CEBPD CEMIP2 CENPA CENPB CENPF CEP152 CEP164 CEP170B CEP250 CEP350 CEP55 CEP68 CERS2 CETN3 CFAP20 CGRRF1 CHAC1 CHD1 CHD3 CHEK2 CHERP CHFR CHKB CHMP4A CHMP7 CHORDC1 CHPT1 CHRNA10 CHST1 CHTOP CIAPIN1 CIB1 CIRBP CIT CKAP5 CKS1B CKS2 CLASP1 CLDN11 CLEC5A CLOCK CLSTN1 CLSTN2 CLTA CLTB CLTC CLUH CMC2 CNDP2 CNIH1 CNIH3 CNKSR1 CNNM1 CNNM2 CNNM4 CNP CNTN2 CNTNAP2 CNTRL COA1 COASY COCH COG2 COG4 COIL COL6A1 COL8A2 COLQ COMMD4 COMP COPA COPB2 COPG1 COPS3 COPS5 COPZ2 CORO1A CORO1B CORO1C COTL1 COX10 COX16 COX17 COX4I1 COX6B1 COX7A2 COX8A CPE CPLANE1 CPNE3 CPNE6 CPQ CPSF1 CRABP2 CREBBP CREG1 CRH CRHR1 CRISPLD2 CRLF3 CRMP1 CRY2 CRYBG2 CRYL1 CRYZ CSAD CSE1L CSF2 CSK CSNK1D CSNK1G2 CSNK1G3 CSNK2A1 CSNK2A2 CSRNP3 CSRP1 CSRP2 CST3 CSTF1 CTC1 CTDNEP1 CTLA4 CTNNB1 CTNND1 CTPS1 CTSD CTSG CTSL CTSW CUL4A CUL7 CUTC CUX2 CXCL1 CXCL5 CYB561D2 CYB5R2 CYBA CYCS CYP19A1 CYP27A1 CYP2C9 CYP2D6 CYP3A4 CYP4B1 CYP51A1 CYREN CYTH2 CYTH4 DAG1 DAPP1 DARS2 DBF4 DBN1 DCAF17 DCK DCLK1 DCLK2 DCLRE1A DCTD DCXR DDB1 DDR2 DDX1 DDX10 DDX23 DDX39A DDX46 DECR2 DENND1B DENND6B DENR DERA DGKI DGLUCY DGUOK DHCR24 DHX15 DHX30 DHX58 DIDO1 DIMT1 DIO1 DIPK1A DKC1 DKK3 DLAT DLEC1 DLG1 DLGAP5 DLST DMAC2 DMPK DNAAF1 DNAH7 DNAI4 DNAJA1 DNAJB1 DNAJB6 DNAJC1 DNAJC17 DNAJC2 DNAJC28 DNAJC8 DNAJC9 DNM1 DNM1L DNMT1 DNMT3A DNPEP DNTTIP2 DOC2A DOCK1 DOK2 DOLK DONSON DPH2 DPYSL2 DPYSL3 DRAP1 DRC11 DRC3 DRC9 DRG1 DSE DSTN DTL DTNB DTX3 DUOX1 DUOX2 DUSP14 DYNC1I2 DYNLRB1 DZANK1 DZIP3 E2F1 EBNA1BP2 EBP ECHS1 ECI2 ECM1 ECPAS ECT2 EDIL3 EEF1B2 EEF1D EFCC1 EFNA1 EFR3A EFR3B EFS EGR4 EHHADH EHMT2 EIF1 EIF2AK1 EIF3F EIF3H EIF3J EIF3K EIF4A1 EIF4B EIF4EBP1 EIF4H EIF5B ELF4 ELK3 ELL2 ELMO1 ELMO3 ELOVL6 ELP4 EMC1 EMC2 EML1 ENGASE ENO1 ENOPH1 ENTPD1 ENTPD4 ENTPD7 ENTR1 ENTREP2 EOLA2 EPB41L2 EPB41L4A EPHA2 EPHA3 EPN3 EPRS1 EPS15L1 EPS8 EPS8L1 ERBB2 ERBB4 ERCC6L ERG28 ERGIC3 ERH ERMP1 ERN1 ERP29 ETFB ETNK1 EVL EXD2 EXOC5 EXOSC10 EXOSC5 EXOSC7 EXOSC9 EXT1 EXTL2 EYA3 EZH1 EZH2 FABP4 FABP6 FADS1 FADS2 FAH FAM117A FAM124B FAM149A FAM169A FAM193A FAM20B FAM216A FANCC FANCG FANCI FAP FARP1 FASTKD4 FAT1 FAT4 FAU FBN1 FBXL12 FBXL18 FBXL7 FBXO5 FBXO7 FBXW11 FCGR2A FDFT1 FDPS FECH FEM1B FEN1 FFAR3 FGF14 FGF5 FH FHL2 FHL3 FIBP FICD FILIP1L FKBP10 FKBP11 FKBP14 FKBP1A FKBP1B FKBP3 FKBP5 FKBPL FKRP FLCN FLNA FLOT2 FLT1 FLT4 FMO4 FN1 FOLR3 FOSL2 FOXG1 FOXJ1 FOXJ2 FOXM1 FOXN1 FPGT FPR3 FRG1 FRS3 FTH1 FTL FTSJ3 FUS FUT1 FUT8 FXN FXR2 FXYD5 FYCO1 FZD1 FZD10 FZD6 G3BP1 G6PC3 GAB1 GABRA1 GABRD GABRG2 GAD1 GADD45A GADD45GIP1 GAK GALNT14 GALNT6 GAPVD1 GAR1 GAS1 GATD3 GBP1 GCAT GCC1 GCC2 GCDH GCFC2 GCK GCKR GCLM GCNT1 GDAP2 GDF15 GDI2 GDPD3 GEMIN2 GEMIN4 GET1 GFOD2 GFPT1 GGA3 GGCT GGNBP2 GIGYF2 GINS2 GINS3 GINS4 GIPC1 GIPC2 GJA1 GJA4 GJC1 GLB1 GLB1L GLCE GLI1 GLI3 GLOD4 GLRX GLRX3 GLS2 GLT8D2 GMDS GMFB GMPPA GMPR2 GNA11 GNAI2 GNAS GNB1 GNB2 GNB5 GNG12 GNPDA1 GOLGA3 GOLPH3 GOLT1B GPAA1 GPATCH2L GPC5 GPN2 GPN3 GPR143 GPR20 GPR22 GPR37 GPRC5A GPRC5C GPX1 GPX4 GRAMD1B GRAP GRB7 GREB1L GRIK1 GRIK4 GRIK5 GRIN2C GRK3 GRK6 GRSF1 GRWD1 GSDMB GSK3B GSPT1 GSS GSTA4 GTF2B GTF2E1 GTF2H5 GTF3A GTF3C3 GTPBP3 GTPBP4 GTPBP8 GTSE1 GUCY1A1 GUCY1B1 GUK1 GUSB H1-10 H2AC13 H2AC6 H2AX H2BC21 HACD3 HADHA HAND2 HARS1 HARS2 HAT1 HBQ1 HBS1L HCFC2 HCN2 HDC HDDC2 HEMK2 HERC3 HERC4 HGS HINFP HIRIP3 HJURP HK1 HLA-DQB2 HLTF HMG20B HMGA2 HMGB1 HMGB2 HMGB3 HMGCL HMGCS1 HMGN1 HMGN2 HMMR HNRNPA1 HNRNPA3 HNRNPAB HNRNPDL HNRNPH1 HNRNPU HOXA10 HOXC4 HOXD11 HPCA HPN HPS6 HPSE HRAS HRH1 HRH3 HS1BP3 HSD17B10 HSD17B12 HSD17B4 HSF4 HSPA14 HSPA4 HSPA5 HSPA8 HSPB3 HSPBP1 HSPD1 HSPG2 HTATIP2 HTR2A HYI IBTK ICAM5 ICMT ID4 IDH1 IDH3A IDH3G IDI1 IDO1 IFRD2 IFT140 IFT38 IFT46 IFT74 IGSF6 IL10 IL17RB IL18R1 IL1B IL21R IL23A IL36R IL4R ILKAP IMP3 IMPA2 IMPDH1 IMPDH2 INPP5E INSIG2 INSL3 INSM1 INTS1 INTS3 INTS7 INTS8 IPO5 IQSEC3 IRAK4 ISCU ISYNA1 ITFG1 ITGAE ITGB1BP1 ITGB3BP ITGB6 ITGBL1 ITIH3 ITPA ITPK1 ITPR3 JADE2 JAG1 JHY JMJD6 JPH2 JPT1 JUN KARS1 KAT2A KAT7 KAT8 KATNBL1 KAZALD1 KBTBD11 KCNAB3 KCNE4 KCNH6 KCNJ2 KCNJ3 KCNJ4 KCNJ6 KCNK3 KCNK5 KCTD2 KCTD5 KCTD7 KDM2A KDM4D KDM5C KHDRBS1 KHDRBS2 KHSRP KIAA0040 KIAA0319 KIAA0586 KIF11 KIF14 KIF17 KIF18A KIF18B KIF20A KIF2C KIF3B KIF5B KIFBP KIFC1 KIFC3 KLF13 KLF3 KLF5 KLF8 KLHDC2 KLHL36 KLRB1 KMO KMT2B KNTC1 KPNA2 KPNA5 KPNB1 KRIT1 KRT10 KRT32 KYAT3 LAGE3 LAMB1 LAMC1 LAMC3 LAMTOR2 LAMTOR3 LAMTOR5 LAP3 LARP1 LARP4 LARP4B LARS1 LASP1 LBH LBR LCOR LCP2 LDAF1 LDHB LETMD1 LGALS1 LGALS4 LGALS8 LGMN LHFPL2 LILRA3 LILRA5 LILRB5 LIMS1 LIMS2 LIN37 LIN7A LIN7B LMOD1 LONP1 LPGAT1 LRBA LRFN3 LRIF1 LRIG2 LRP12 LRP2 LRP2BP LRPAP1 LRRC23 LRRC32 LRRC41 LSAMP LSM1 LSM3 LSM4 LSM5 LSM7 LSS LUC7L2 LY9 LYL1 LYPLA1 LYRM1 LYZ MAD2L1 MAGED2 MAGEF1 MAGOHB MAN2A2 MAN2B1 MAN2C1 MANEA MANF MAP2K3 MAP3K1 MAP3K4 MAP3K7 MAP3K7CL MAP4K4 MAP7D1 MAPK14 MAPK6 MAPK8 MAPK8IP2 MAPRE3 MARCKS MARCKSL1 MARK4 MATCAP2 MATK MATR3 MB MBD4 MBNL1 MC4R MCM10 MCM3 MCOLN3 MCPH1 MCUR1 MDH1 MDN1 MEAK7 MED1 MED13L MED23 MED24 MED7 MEN1 MET METAP1 METTL17 METTL5 MFAP2 MFAP5 MFN2 MGA MGST3 MID2 MIF MILR1 MIOS MIS12 MIS18A MIS18BP1 MLEC MLPH MME MMP12 MMP24 MMP27 MMP28 MMRN2 MMUT MNX1 MOB3B MOCS1 MPC1 MPHOSPH9 MPI MPP1 MPPED2 MPZ MPZL1 MRC2 MRFAP1L1 MRM3 MRNIP MRPL12 MRPL16 MRPL19 MRPL3 MRPL34 MRPL4 MRPL42 MRPL58 MRPS12 MRPS16 MRPS31 MRPS33 MRPS34 MRPS35 MRPS7 MRTO4 MS4A4A MSL3 MSX1 MTCH1 MTCH2 MTG1 MTHFD2 MTHFS MTOR MTR MTSS1 MVD MVP MYBL1 MYCBP MYH10 MYL12A MYO15B MYO16 MYO1D MYO6 MYO9B MYOZ1 MYOZ2 MZT2A N4BP1 N4BP2L1 N4BP3 NAA50 NAB2 NABP1 NABP2 NACA NACAD NAE1 NAGLU NAIP NALF2 NAP1L1 NAT10 NAV2 NBR1 NCAM1 NCAPD2 NCAPG NCAPG2 NCAPH2 NCDN NCK1 NCK2 NCKIPSD NCOA2 NCOR2 NCR3 NDC1 NDC80 NDOR1 NDP NDRG1 NDUFA1 NDUFA6 NDUFB11 NDUFC1 NDUFS6 NDUFS8 NECAB2 NEDD4 NEDD9 NEK2 NEK7 NELFCD NELL2 NEU1 NEU3 NEUROD6 NFIL3 NFX1 NFYA NGF NGFR NHLH1 NHLH2 NHP2 NIN NIPA2 NIPAL3 NIPBL NIPSNAP1 NISCH NIT1 NIT2 NKAIN1 NKIRAS2 NLK NMB NME4 NME5 NMI NNMT NOC3L NOD1 NOL11 NOL6 NOLC1 NOP10 NOP16 NOP56 NOSIP NOTCH2 NOTCH4 NOVA2 NPAS3 NPC2 NPDC1 NPTX2 NPY NQO1 NQO2 NR2C2 NR2E1 NR2F2 NR2F6 NR6A1 NRAS NRDC NRIP1 NRP2 NRTN NRXN2 NSD3 NSDHL NSG1 NT5M NTSR2 NUCKS1 NUDCD3 NUMA1 NUP188 NUP205 NUP37 NUP43 NUP54 NUP62 NUP85 NUP93 NVL NXT1 NYNRIN OAT OAZ2 ODF2 OIP5 OLFML1 OLR1 OMD OMG OR12D3 ORAI2 ORC2 ORC6 OSBPL3 OSGIN1 OVOL1 OXA1L OXLD1 OXSM OXSR1 P2RX1 P2RY10 PA2G4 PAAF1 PACS1 PACSIN2 PAFAH1B3 PAFAH2 PAICS PAK1IP1 PAK4 PAK5 PAM16 PAN2 PAPSS2 PARD3 PARP12 PARP2 PARP6 PARP8 PARVA PATZ1 PCBD1 PCBP1 PCBP4 PCCB PCDHB12 PCDHB3 PCDHGC3 PCGF3 PCLAF PCMT1 PCNA PCNX2 PCSK5 PCYOX1L PDCD10 PDCD11 PDCD1LG2 PDE3B PDE5A PDGFA PDGFRB PDHB PDHX PDIA6 PDK1 PDK4 PDS5A PDZD2 PDZD8 PEA15 PEBP1 PEF1 PELI1 PEMT PERP PEX14 PEX16 PEX19 PEX5 PFAS PFKFB1 PFKFB2 PFKP PFN1 PGAM1 PGAP6 PGF PGLYRP4 PGM1 PGM5 PGRMC1 PHB1 PHB2 PHF11 PHF20 PHF24 PHGDH PHKG1 PHLPP2 PHYH PHYHIP PI4K2A PI4KA PIAS1 PIGH PIGN PIGR PIGT PIGV PIGZ PIK3C2A PIK3C2G PIK3R3 PIK3R4 PIN1 PIP4K2B PIR PITPNC1 PITRM1 PKD1 PKMYT1 PKN2 PKP1 PKP2 PLA2G15 PLA2G4A PLA2G5 PLA2G7 PLA2R1 PLAAT1 PLAG1 PLCG2 PLCH2 PLCL1 PLD1 PLEC PLEK2 PLEKHA2 PLEKHB1 PLEKHF1 PLEKHG6 PLEKHH3 PLEKHM1 PLGRKT PLIN1 PLIN2 PLK1 PLK4 PLOD2 PLS3 PLXNA3 PMAIP1 PMEPA1 PML PMM2 PMPCA PNISR PNMA1 PNO1 PNP PNPO POFUT1 POLA1 POLA2 POLD2 POLD3 POLE POLE2 POLR2E POLR2G POLR2I POLR2L POLR3C POLR3D POLR3G POMGNT1 POP4 POP7 POSTN POT1 POU3F1 POU3F3 PPA2 PPIC PPIE PPIF PPIH PPM1G PPP1R12B PPP1R13L PPP1R16B PPP1R37 PPP1R8 PPP1R9A PPP2CA PPP2R2B PPP2R3C PPP2R5E PPP4R2 PPP6C PPRC1 PRAMEF10 PRCP PRDM1 PRDM2 PRDX2 PRDX3 PRELID3B PRIM1 PRIM2 PRKAA2 PRKACA PRKAG1 PRKAG2 PRKAR1A PRKAR2A PRKAR2B PRKD2 PRKN PRKRA PRKX PROCR PRODH PRPF8 PRPS1 PRPS2 PRR7 PRRC2A PRRG2 PRRG4 PRSS16 PRSS53 PRUNE2 PSD3 PSG2 PSIP1 PSMA1 PSMA4 PSMA6 PSMB1 PSMB2 PSMB3 PSMB4 PSMB5 PSMB7 PSMC1 PSMC2 PSMC3IP PSMD12 PSMD13 PSMD3 PSMD4 PSMD9 PSME1 PSME2 PSMG1 PSMG2 PTER PTGES PTGES2 PTK2B PTMS PTOV1 PTP4A2 PTPN1 PTPN11 PTPN12 PTPN22 PTPRE PTPRN PTPRN2 PTTG1 PTTG1IP PUF60 PUM3 PURA PUS7 PVALB PWP1 PXMP2 PYCR1 PYCR3 PYGL PYGO1 QDPR QSOX1 R3HCC1 RAB11A RAB11B RAB17 RAB3GAP1 RAB5A RAB5C RABAC1 RABIF RAC1 RACK1 RAD1 RAD17 RAD21 RAD51 RAD51AP1 RAD52 RADX RAE1 RAI14 RALA RALB RALGPS1 RAN RAP1A RAP1GAP RAP1GDS1 RASA2 RASAL2 RASGRP2 RASSF2 RASSF8 RB1CC1 RBBP4 RBBP7 RBBP8 RBFOX2 RBM10 RBM14 RBM23 RBM25 RBM28 RBM34 RBM41 RBM4B RBMS2 RBMX RBMX2 RCBTB2 RCHY1 RCN1 RCN2 REEP2 REEP4 RELN RENBP REPIN1 RERE RERGL RESF1 REST RFC1 RFC2 RFTN1 RGCC RGL2 RGS1 RHBDD3 RHBDF2 RHOA RIC3 RIF1 RIPK1 RIPOR1 RITA1 RMDN1 RMDN3 RNASEH2A RND1 RND3 RNF114 RNF130 RNF138 RNF170 RNF19B RNF34 RNF39 RNF6 RNH1 RNMT ROBO3 ROR1 ROR2 RPA2 RPF1 RPGR RPH3AL RPIA RPL13A RPL14 RPL15 RPL18 RPL19 RPL23A RPL27 RPL30 RPL31 RPL34 RPL35A RPL36 RPL36AL RPL37A RPL41 RPL5 RPL6 RPLP0 RPLP1 RPP40 RPRD1A RPRD2 RPRM RPS12 RPS13 RPS15A RPS16 RPS19 RPS2 RPS20 RPS21 RPS23 RPS25 RPS27 RPS3 RPS3A RPS4Y1 RPS6KA1 RPS6KA6 RPS8 RRM2 RRP15 RRP1B RRP8 RSL1D1 RTN1 RTN2 RTN3 RTRAF RUBCNL RUFY1 RUNDC3A RUNDC3B RUNX1T1 RUSC2 RUVBL1 RUVBL2 RWDD2B RXRG S100A11 S100B S1PR4 SAC3D1 SACS SAE1 SALL2 SAP30BP SAR1A SARAF SBNO1 SCAMP3 SCAMP5 SCAP SCARA3 SCARB1 SCARF1 SCCPDH SCD SCEL SCGB1D2 SCMH1 SCN1B SCN4A SCN7A SCNN1D SCP2 SCRN3 SDHA SDHB SDHD SEC13 SEC14L5 SEC16A SEC23A SEC23IP SEC24A SEC61A1 SEC61G SECISBP2L SEL1L SELENOP SELENOT SEMA3C SEMA6C SEMA6D SERF2 SERPINB13 SERPINB2 SERPINB5 SERPINE2 SERPINH1 SERPINI1 SETD1A SETD1B SETD6 SETDB1 SF3A1 SF3B1 SF3B4 SF3B5 SFI1 SFMBT1 SFN SFXN1 SFXN3 SGCA SGCB SGK1 SGSM2 SH2B2 SH2B3 SH2D1A SH3BGRL SH3BP4 SH3GLB2 SHB SHCBP1 SHLD2 SHOC2 SHTN1 SIAH2 SIGLEC8 SIGLEC9 SIGMAR1 SIK1 SIL1 SIPA1 SIPA1L1 SIRT2 SIT1 SKIC2 SKIC8 SLBP SLC10A3 SLC12A2 SLC19A2 SLC1A2 SLC25A1 SLC25A11 SLC25A15 SLC25A3 SLC25A46 SLC25A6 SLC27A3 SLC27A5 SLC2A11 SLC30A1 SLC30A9 SLC35A1 SLC35A2 SLC35B1 SLC35F2 SLC35H1 SLC38A1 SLC38A10 SLC38A2 SLC3A2 SLC52A1 SLC7A1 SLC7A4 SLC9D1 SLCO3A1 SLFN12 SMARCA4 SMARCA5 SMARCC1 SMARCE1 SMC4 SMG9 SMNDC1 SMOX SMS SMUG1 SMYD5 SNAI1 SNAI2 SNAPC1 SNAPC4 SNCAIP SNCG SNIP1 SNPH SNRNP25 SNRNP40 SNRPA SNRPA1 SNRPB SNRPE SNRPF SNRPG SNW1 SNX10 SNX11 SNX2 SNX24 SNX27 SNX6 SOCS7 SOD2 SORBS3 SORCS3 SORT1 SOS1 SOWAHC SOX12 SOX21 SP3 SPAG7 SPAG9 SPARCL1 SPATA7 SPC25 SPCS1 SPDEF SPDL1 SPG21 SPHK2 SPI1 SPIDR SPINT2 SPN SPOCK1 SPR SPRY1 SPTAN1 SPTBN1 SQSTM1 SREBF1 SREK1 SRGAP3 SRM SRP72 SRRT SRSF3 SRSF5 SRSF6 SRSF7 SS18L1 SS18L2 SSB SSBP1 SSNA1 SSPN SSRP1 SST ST13 ST3GAL1 ST8SIA4 STAC STARD5 STARD8 STAT5A STEEP1 STIL STK11 STK17A STK17B STK25 STK26 STK39 STMN1 STON1 STUB1 STX10 STX6 SUB1 SUGCT SUOX SUPT16H SUPT3H SUPT5H SUPV3L1 SURF2 SUV39H1 SUV39H2 SUZ12 SYNCRIP SYNRG SYPL1 SYT5 SZT2 TAB2 TACC3 TADA3 TAF10 TAF1B TAF1D TAF2 TAOK3 TAP2 TARBP1 TARS1 TASL TASOR TBC1D13 TBC1D16 TBC1D19 TBC1D30 TBC1D5 TBCB TBCD TBL2 TBL3 TBP TBPL1 TBX1 TBX19 TBX5 TCERG1 TCF21 TCF25 TCF3 TCOF1 TDG TDP2 TEAD3 TEAD4 TECR TEDC2 TENT4A TENT5A TERF2IP TES TESK1 TEX10 TEX261 TEX264 TEX30 TFAM TFB1M TFDP1 TFPI TFPI2 TFPT TGFBR2 TGIF1 THAP12 THBS4 THNSL2 THOC2 THOC7 THRA THYN1 TIAL1 TIGAR TIMCC TIMELESS TIMM13 TIMM17B TIMM8A TIMM8B TIMM9 TIMP1 TJP1 TKT TLCD3A TLE1 TLE2 TLK1 TM7SF2 TM9SF4 TMBIM4 TMBIM6 TMC6 TMCO1 TMED10 TMED2 TMEFF1 TMEM11 TMEM147 TMEM14A TMEM151B TMEM160 TMEM177 TMEM184C TMEM231 TMEM243 TMEM259 TMEM33 TMEM39B TMEM50A TMEM59L TMPRSS3 TMX1 TMX2 TNFRSF12A TNFRSF17 TNFRSF25 TNFRSF9 TNFSF15 TNFSF8 TNIP1 TNKS TNNI3 TNRC6B TNS1 TOB1 TOB2 TOMM34 TOMM40 TOP2A TOP6BL TOR1AIP1 TP53 TP53AIP1 TP53BP1 TP73 TPD52L2 TPI1 TPO TPPP TPX2 TRA2B TRAF3IP3 TRAK2 TRAM2 TRAPPC3 TREM2 TRIAP1 TRIB3 TRIM13 TRIM21 TRIM26 TRIM3 TRIM45 TRIP10 TRIP6 TRIT1 TRMU TRPC6 TRPM2 TRRAP TSEN34 TSFM TSKU TSLIG3A TSNAX TSNAXIP1 TSPAN14 TSPAN3 TSPAN4 TSPAN8 TSPO TSPYL1 TSR1 TSR3 TTBK2 TTC28 TTC4 TUBA1B TUBB TUBB2B TUBB6 TUBG1 TUBG2 TUBGCP2 TUSC3 TUT4 TXLNA TXNDC9 TXNL4A TXNRD1 TXNRD3 TYK2 TYMP TYMS U2AF2 U2SURP UAP1 UBA1 UBA5 UBA52 UBAP1 UBE2A UBE2C UBE2L3 UBE2L6 UBE2S UBE2W UBL4A UBXN7 UCHL3 UCKL1 UMPS UNC119B UNC13A UNC5B UNG UNKL UPP1 UQCR10 URGCP URI1 UROS USF2 USP1 USP10 USP21 USP22 USP27X USP33 USP39 USP49 USP6NL USP7 UTP11 UTP18 VAC14 VAMP1 VAPA VAPB VASH1 VAT1 VBP1 VCL VCP VDAC2 VDAC3 VEGFA VILL VIP VOPP1 VPS11 VPS33B VPS35 VPS4A VRK1 VRK2 VTI1B VTN VWF WAC WAPL WAS WASF1 WASF2 WASHC4 WASHC5 WASL WBP1L WBP2 WDR12 WDR18 WDR19 WDR25 WDR45 WDR45B WDR46 WDR55 WDTC1 WHR1 WIPF2 WNT11 WNT4 WSB2 WWTR1 XCL1 XPA XPO1 XPO6 XRCC5 YARS1 YBX1 YBX3 YES1 YIPF4 YPEL1 YTHDF2 YWHAB YWHAE YY1AP1 ZBED2 ZBED5 ZBTB11 ZBTB24 ZBTB33 ZBTB44 ZBTB5 ZBTB7A ZC2HC1C ZC3H14 ZC3H3 ZC3H4 ZCCHC4 ZCCHC8 ZCWPW1 ZDHHC24 ZDHHC6 ZFHX3 ZFP30 ZFP69B ZFPM2 ZFYVE26 ZFYVE9 ZKSCAN5 ZKSCAN8 ZMIZ2 ZMYM3 ZMYND11 ZNF107 ZNF132 ZNF136 ZNF142 ZNF154 ZNF16 ZNF175 ZNF180 ZNF207 ZNF215 ZNF225 ZNF226 ZNF235 ZNF266 ZNF273 ZNF276 ZNF280B ZNF282 ZNF324 ZNF331 ZNF334 ZNF34 ZNF384 ZNF391 ZNF395 ZNF408 ZNF428 ZNF440 ZNF442 ZNF446 ZNF468 ZNF510 ZNF536 ZNF574 ZNF586 ZNF609 ZNF623 ZNF654 ZNF671 ZNF672 ZNF764 ZNF768 ZNF770 ZNF79 ZSWIM1 ZWILCH ZXDC ZZEF1
